Paper: PMC8934217
Source: Rummagene, which extracts columns of genes from supplementary tables. Genes are given as human symbols even where the study used another organism, and not in the table's order.

Column: DM2022-5141927.nxml--Name
Caption: in the Thermal Cycler Dice Real-time System (Takara). The qPCR primers are listed in **Table 1**  Primers used for qRT-PCRCDC5LReverseBCAS2PTBP1TRA2BSRSF3SF3B1SF3A1HNRNPCPLRG1HuRGAPDHmiR-133b mimicsmiR-133b nc
Genes (10): CDC5L PTBP1 SF3A1 HNRNPC BCAS2 TRA2B GAPDH SF3B1 PLRG1 SRSF3
